Paper: PMC11841337
Source: Rummagene, which extracts columns of genes from supplementary tables. Genes are given as human symbols even where the study used another organism, and not in the table's order.

Column: 12912_2025_Article_2814.nxml-Table_1-S1
Genes (18): FAU, HTR1E, RPS13, RPS15, RPS16, RPS17, RPS18, RPS19, RPS20, RPS21, RPS23, RPS24, RPS25, RPS26, RPS27, RPS28, RPS29, RPS5
